Source: Rummagene, which extracts columns of genes from supplementary tables. Genes are given as human symbols even where the study used another organism, and not in the table's order.

Genes (9): ARID1A, BRCA2, FAT1, FAT4, MSH6, MTOR, MUC16, PIK3CA, POLE
Column: v1.xml-Table_4a-POLE_Mutation_n_10

Genes (7): ARID1A, JAK1, MUC16, PIK3CA, PTEN, RPL22, ZFHX3
Column: v1.xml-Table_4a-p53_abnormal_n_6

Genes (5): ARID1A, MUC16, PIK3CA, PTEN, TP53
Column: v1.xml-Table_4a-Unnamed_4

Genes (6): ARID1A, MUC16, PIK3CA, PIK3R1, PTEN, ZFHX3
Column: v1.xml-Table_4a-Unnamed_6

Genes (10): ARID1A, BRCA2, FAT1, FAT4, MTOR, MUC16, PIK3CA, PTEN, TP53, ZFHX3
Column: v1.xml-Table_4b-SBS_5_n_17

Genes (11): ARID1A, BRCA2, ERBB2, FAT4, MET, MSH6, MTOR, MUC16, PIK3CA, POLE, ZFHX3
Column: v1.xml-Table_4b-SBS15_and_SBS44_n_10

Genes (12): ARID1A, ARID5B, CTNNB1, FAT1, JAK1, MSH6, MUC16, PIK3CA, PIK3R1, PTEN, RPL22, ZFHX3
Column: v1.xml-Table_4b-SBS40_n_1

Genes (12): ALK, ARID1A, CTNNB1, FAT4, FBXW7, JAK1, MSH6, MUC16, PIK3CA, PIK3R1, PTEN, RNF43
Column: v1.xml-Table_4b-Unnamed_6

Paper: PMC11660112
